Source: Rummagene, which extracts columns of genes from supplementary tables. Genes are given as human symbols even where the study used another organism, and not in the table's order.

Genes (9): CENPF TPX2 CENPI RASSF2 RARRES1 TOP2A ANLN SACK1D FN1
Column: ijo-50-04-1147.nxml--ID
Caption: decreased expression in MIBC. Hierarchical clustering resulted in clear segregation between the two groups. **Table II**  Genes exhibiting >5 fold differential expression between grade 3 and MIBC (FDR P<0.05)FAM83DRARRES1CENPIFN1CENPFMANICITOP2ATPX2RASSF2ANLN

Paper: PMC5363876
